Paper: PMC8240466
Gene lists read by software from the paper's tables and supplementary files (Rummagene). Names were converted to human gene symbols, whatever the organism studied; row order is not kept.

Column: MI2021-5523582.nxml--Cytokine
Caption: the concentrations of eleven cytokines in RA patients showed nonoverlapping confidence interval with HCs (**Table 1**)  The summary of the significant differences of plasma cytokine concentrations between drug-naive autoimmune patients (RA, SLE, SSc) and healthy controls (HCs) in a pairwise comparison. The arithmetic means (mean), standard deviation (SD), and the standard error of the mean (SEM) of the plasma cytokine concentrations were calculated. The pairwise comparison of the concentrations of each cytokine of patients versus healthy controls (RA vs. HC; SLE vs. HC; SSc vs. HC) was carried out by one-way ANOVA (∗p < 0.05; ∗∗p < 0.01, ∗∗∗p < 0.001). The 95% confidence intervals (CI, 95%) were calculated between patients and HCs for each cytokine separately. Italic emphasis corresponds to overlapping patient's CI with HCsIL-12p40RAIL-10IL-13IFN-γM-CSFIL-4NTproBNPIL-17ABMP-9PYYGITRLMMP-12TNFRSF6SLESSc
Genes (9): IL4 MMP12 IL10 PYY TNFSF18 IL17A IL13 GDF2 FAS

Column: 5523582.f4.docx-0-Gene_name
Caption: Supplementary Table 4: the list of the proteins measured in the plasma of the human subjects enrolled in the study. The lower range of the detection corresponds to the threshold of the sensitivity of the assay. The Procarta Plex™ panel was designed by the authors, and the assay was loaded on a MAGPIX Luminex instrument  Click here for additional data file
Genes (29): IL5 INS FAS PYY MMP12 BIRC5 NPPB IL4 IFNG CCL22 GDF2 IL12B TNFSF18 CX3CL1 TNFSF13B CD40LG IL33 IL17A IL10 IL13 CCL2 CSF2 IL1B BDNF CXCL12 CSF1 LGALS3 IL2 LEP
